Paper: PMC5833436
Source: Rummagene, which extracts columns of genes from supplementary tables. Genes are given as human symbols even where the study used another organism, and not in the table's order.

Column: 41419_2017_38_MOESM1_ESM.docx-0-Gene
Caption: control GAPDH by using 2−△△Ct method. The primer sequences are listed in Supplementary Tables **1**  Supplementary Table 1
Genes (5): BCL2, GAPDH, IRAK1, TLR4, TRAF6

Column: 41419_2017_38_MOESM2_ESM.docx-0-Gene
Caption: expression level of mRNA was normalized to that of endogenous control GAPDH by using **2**  Supplementary Table 2
Genes (6): BCL2, GAPDH, IL6, IRAK1, TLR4, TRAF6
